Paper: PMC7991806
Source: Rummagene, which extracts columns of genes from supplementary tables. Genes are given as human symbols even where the study used another organism, and not in the table's order.

Column: fcell-09-636327.nxml--Kinase_name
Caption: protein kinases1/2 (ERK1/2) could significantly regulate the Ser616 site of Drp1 (Figure 5F and **Table 1**)  The prediction outcome of Drp1 ser616 and ser637 phosphorylation sites and their site-specific kinaseCDK5CDK6PFTAIRE1HIPK3Erk1Erk5Erk3JNK3JNK1p38bJNK2Erk2p38ap38dSPEGTSSK4DCLK1PSKH2Trb2PIM3TradPSKH1TSSK3TSSK2VACAMKLPIM2PIM1
Genes (18): CAMKV, CDK14, CDK5, CDK6, DCLK1, HIPK3, MAPK10, MAPK8, MAPK9, PIM1, PIM2, PIM3, PSKH1, PSKH2, SPEG, TSSK2, TSSK3, TSSK4
